Paper: PMC3897655
Source: Rummagene, which extracts columns of genes from supplementary tables. Genes are given as human symbols even where the study used another organism, and not in the table's order.

Column: pone.0086195.s001.doc-2-Gene_Symbol
Caption: Soochow University. The clinical characteristics of these patients were summarized in Table S1 in **File S1**  Supporting information file containing Figures S1–S4 and Tables S1–S3. Figure S1. GAS2 rescues the reduced CFC production upon GAS2 silence. K562 cells transduced with various lentiviral vectors were purified with cell sorter, and then their CFC production were compared. The data was presented as mean ± SEM with 3 independent experiments. *mean p<0.05, which was estimated with student t-test in a two-tailed fashion. Figure S2. The measurement of calpain activity upon CALPAIN2 silence in K562 cells. The relative calpain activities of control and CALPAIN2 silenced cells were compared. The data was presented as mean ± SEM with 3 independent experiments. *mean p<0.05, which was estimated with student t-test in a two-tailed fashion. Figure S3. The effect of calpain inhibitor on the proliferation of GAS2DN expressed K562 cells. The proliferation of Venus and GAS2DN transduced cells with and without PD150606 (20 µM, the calpain inhibitor) was measured. The data was presented as mean ± SEM with 3 independent experiments. *mean p<0.05, which was estimated with student t-test in a two-tailed fashion. Figure S4. CD34 expression of the transduced normal and leukemic cells. The FACS profiles showed CD34 expression of various transduced normal bone marrow (NBM) and chronic myeloid leukemia (CML) cells. The number indicated the average percentage of CD34+YFP+ cells from 2 (normal cells) and 3 (leukemic cells) individual samples, respectively. These double positive cells were sorted for colony-forming cell (CFC) assay. Table S1. The clinical characteristics of chronic myeloid leukemia patients in this study. Table S2. Primers used in this study. Table S3. The overrepresented genes found in previously published data. The description of the overrepresented genes identified between the dataset generated in this study (GSE49184) and the published datasets (GSE5550 and GSE11889).(DOC)  Click here for additional data file
Genes (46): OPRL1, TAX1BP1, IGSF6, CDC14B, MTA3, TBCD, QPCT, ALPP, FADS3, TERT, TMOD3, PSG6, ALDH3B1, PMS1, NDST2, IGL, TRUB1, GM2A, VAPA, MRS2, CSH1, FDX1, UCHL5, LIPE, HNRNPDL, PTGES, EEF1A1, ITPK1, LILRA2, BCL2L1, FGF14, PTPN13, ZNF398, CSTA, PSEN1, MYL6, SCARB1, PTK7, MTHFD1, ARPC5, CEACAM1, HSPA9, PDE4DIP, PLPP3, ALOX5, GSN
